Paper: PMC4061062 (part 1 of 2)
Gene lists read by software from the paper's tables and supplementary files (Rummagene). Names were converted to human gene symbols, whatever the organism studied; row order is not kept.

Column: pone.0100088.s002.xlsx-FR2vBaseline-hgnc_symbol
Caption: and 0 DEGs were identified at FR2, FR8, and FR20 timepoints versus baseline respectively (**Supplementary File 2**)  List of genes differentially expressed over time within Carbohydrate Prefed animals.(XLSX)  Click here for additional data file
Genes (114): ABHD5, ACAP2, ADM, ARF6, ATP6V0D2, BCAR1, BCL2L1, BCL9, BFAR, C1orf159, CA12, CAPNS1, CARD10, CASP10, CCHCR1, CCSER2, CD1D, CD274, CDAN1, CHMP4B, CHRM1, CLDN4, CRACR2B, CYTH4, DCPS, DENND2D, DIPK1B, DNAJB1, DUSP19, EFHD2, EHBP1, EVI5, FAM171A2, FAS, FBXO4, FGF23, FN3KRP, FOXO1, GALNT2, GDPD1, GNB5, GSKIP, H1-3, H3-3B, HERC1, HIGD1A, HSBP1L1, HSPA2, IFT122, IL4R, ITGA2, ITPR1, KREMEN1, LIMS1, LIMS3, LITAF, LPAR6, LPCAT4, LRRC59, MAK, MCL1, MICALL2, MXRA8, NETO2, NOD1, NREP, OLR1, OSMR, OXSM, PCOLCE2, PDGFC, PGA3, PGA4, PGA5, PGM5, PKP4, PLAT, PLAUR, PLEKHA1, PLIN2, PPL, PRAM1, PRORP, PTH1R, PTPN2, R3HDM4, RAB30, REEP4, RGS4, RNFT2, RPS6KA2, RUSC1, S100A12, SAT2, SBNO2, SDC4, SDCBP2, SERPINB8, SH3GL1, SHROOM1, SLC22A17, SLC39A14, SMARCA2, TEAD4, TJP2, TM4SF1, TMEM106A, TMEM204, TMEM86A, TRMT9B, TSPAN14, TSPAN9, UNC119B, WNT2B

Column: pone.0100088.s002.xlsx-FR8vBaseline-hgnc_symbol
Genes (474): AACS, ABCC1, ABHD17C, ABTB2, ACAA2, ACAD10, ACAP1, ACAT2, ACOT13, ACSF2, ACSS2, ACTL6A, ADH4, ADHFE1, ADM5, ADO, AGRN, ALAS1, ALKBH7, AMIGO3, ANGPTL7, ANKRA2, ANKRD44, ANKS1A, ANKZF1, ANO10, APBB2, APBB3, APEH, ARVCF, ASB4, ASNSD1, ASRGL1, ATF6, ATOSA, ATP1B1, ATP1B3, ATP2A3, ATXN7L2, AUTS2, B3GALT4, B3GNT4, B4GALT1, BANP, BBLN, BCAS4, BCL10, BCL2L15, BCL3, BLMH, BORA, C11orf52, C11orf65, C1orf198, C6orf62, CA12, CA2, CABYR, CADM2, CAPNS1, CASP3, CASP4, CASP5, CASP8, CAT, CATSPERG, CBLC, CBY1, CCDC69, CCNE2, CD2, CD55, CDA, CDAN1, CDIP1, CDK2AP2, CDO1, CFAP20, CHRDL2, CHRM1, CIAPIN1, CIRBP, CKS1B, CLCN2, CLCN6, CLEC3B, CLSTN2, COG6, COL5A3, CORO7, CORO7-PAM16, COX17, COX18, CPNE8, CREB3L2, CRELD2, CRHR2, CRYL1, CRYZ, CSRP1, CTDSPL, CUL7, CUX2, CXCL10, CYB5R3, CYP4F3, DAB2, DEFB1, DENND2D, DGAT1, DHDH, DHRS3, DIPK2A, DKK3, DNAH1, DNAH10, DNAJB1, DNAJB11, DNAJB2, DNAJC3, DONSON, DTX4, DUSP10, DYNLL1, DYRK1B, ECI1, EEF2K, ELMOD2, ELP2, ENHO, ENTPD7, EPS8L1, ESRRA, ETV6, EXD3, EXTL3, FADS1, FADS2, FAM20A, FAM81A, FAS, FASN, FBRSL1, FDFT1, FDPS, FH, FICD, FKBP14, FKBP1B, FN3K, FNDC5, FOXN2, FOXN3, FOXO1, FSCN2, FUBP1, FXYD1, GAL3ST1, GALNT2, GATM, GIPC2, GLRX5, GMFB, GNLY, GOLT1B, GPCPD1, GPR156, GPSM3, GRB14, GRM2, GSDMB, GSKIP, GSR, GSS, GSTK1, GSTM4, GSTZ1, GZMK, H1-10, H2AC18, H2AC19, HARBI1, HAUS6, HCST, HECA, HEXIM1, HEYL, HGF, HGSNAT, HIBADH, HIBCH, HID1, HIGD1A, HINT2, HIVEP1, HLA-DMA, HLA-DMB, HLA-DOA, HMGCR, HMGCS1, HS6ST1, HSBP1L1, HSD17B8, HSP90AA1, HSP90B1, HSPA4L, HSPA5, HSPD1, HSPH1, HTATIP2, IDI1, IFFO1, IL12RB2, IL2RB, ILKAP, INSIG1, INTS2, ISG20, ITGA2, ITGA2B, ITIH4, IVD, IZUMO4, JMJD6, KCNN2, KDM1A, KHK, KIAA1671, KICS2, KLF9, KMO, KREMEN1, LAMC2, LCN2, LDHD, LDLRAD3, LGALS3, LHPP, LIMA1, LIMS1, LIMS3, LITAF, LMAN1, LMAN2L, LMF2, LONP2, LOXL4, LPCAT3, LPIN1, LPIN3, LRIF1, LRRC59, LSS, LUC7L3, LYSMD3, LYSMD4, LYVE1, MACROD1, MANF, MAP4K2, MAPK14, MARCKS, MASTL, MCF2L, METTL27, MGST3, MIOX, MISP, MLEC, MMP11, MMP15, MPDZ, MPND, MROH6, MSMO1, MVK, MVP, MYD88, MYH7B, MYMK, NAAA, NANS, NCOA7, NCOR2, NDEL1, NFIA, NFYB, NMNAT1, NNMT, NOB1, NPAS2, NPRL3, NQO1, NREP, NT5E, NTAQ1, NUCB2, NUDT12, NUDT4, NUDT6, NUP43, OAT, OGN, OLFML2B, OSBPL10, OSBPL1A, OSMR, P4HA2, PACS1, PAPOLA, PBLD, PCED1A, PCSK5, PCSK9, PDE9A, PDK2, PER1, PER2, PFKFB1, PGA3, PGA4, PGA5, PGGHG, PGM3, PIGU, PIK3IP1, PLA1A, PLD2, PLEKHA8, PLEKHF1, PLIN2, PLOD2, PNPLA2, POLH, POLR2H, PPID, PPP1R3G, PPP2R3A, PRDX1, PSMD14, PSMD5, PTGES3, PTPN9, QSER1, RAB27B, RAB34, RARB, RECK, RECQL, REEP6, RFLNA, RGCC, RHBDD3, RILP, RINL, RPS6KA1, RPS6KA2, S100A10, S100A12, SBNO2, SCRN3, SEC14L3, SEC23A, SELENBP1, SENP1, SERINC2, SERPINA6, SERPINB8, SH3GL1, SHE, SKA2, SKAP1, SLC16A7, SLC18B1, SLC19A1, SLC25A48, SLC35B1, SLC35E1, SLC37A2, SLC39A1, SLC39A13, SLC39A14, SLC45A2, SLC5A6, SLX4IP, SMAD7, SNX11, SOCS2, SORCS1, SPSB3, SQLE, SRPRB, STAT3, STIP1, STON2, SUDS3, SULT1C4, SUSD4, SYCE2, SYNE3, TBCCD1, TCIRG1, TCN2, TDRD7, TEAD4, TECR, TECTB, TENM2, TES, TFG, THAP2, THOP1, TLR2, TMEM141, TMEM204, TMEM220, TMEM263, TMEM267, TMEM33, TMEM51, TMEM86A, TMEM86B, TMPO, TNFRSF11B, TOB1, TOMM40L, TP53INP1, TRIM35, TRIP11, TSC22D3, TSKS, TSLIG3B, TSPAN14, TTC23, TTC38, TTC7B, UBALD1, UBE2D4, UBE2O, UBE2W, UBFD1, UCHL1, UGDH, ULK1, UNC119B, UROC1, USP2, VCP, VEGFB, WBP1, WDCP, WDR86, WDR89, WHAMM, WNT2B, WRN, WWC2, XDH, XKR8, XPNPEP2, XPO1, ZBTB10, ZFAND2A, ZFAND5, ZFP64, ZFYVE16, ZNF318, ZNF438, ZNF501, ZNF546, ZNF667, ZNF829, ZNHIT6, ZUP1

Column: pone.0100088.s003.xlsx-FR2vBaseline-pig_hgnc_symbol
Caption: and 1215 DEGs were identified at FR2, FR8 and FR20 timepoints versus baseline respectively (**Supplementary File 3**)  List of genes differentially expressed over time within Fasted animals.(XLSX)  Click here for additional data file
Genes (1425): ABCB11, ABCB9, ABCC3, ABCC4, ABHD15, ABHD17C, ABHD5, ABLIM2, ABRA, ACACB, ACAP2, ACCSL, ACE2, ACKR1, ACTA1, ACTC1, ACTG1, ACTN2, ADAD1, ADAM33, ADAMTS10, ADCY10, ADCY2, ADCYAP1, ADGRV1, ADH4, ADM, ADORA1, ADRA1B, ADRA1D, ADRA2C, ADSS2, AGL, AGXT, AHCYL2, AHR, AK1, AKAP6, AKNAD1, ALAS2, ALDH1A2, ALDH1A3, ALK, ALOX12, ALPK2, ALS2CL, AMER1, AMOT, AMOTL1, AMPD1, AMPD3, ANGPT1, ANGPT4, ANGPTL2, ANGPTL7, ANK1, ANK2, ANKH, ANKRD1, ANKRD2, ANKRD23, ANKRD33, ANKRD33B, ANKRD34B, ANKS6, ANO5, ANXA8, ANXA8L1, API5, APOA4, APOD, AQP11, AQP4, ARF6, ARG1, ARHGAP10, ARHGAP23, ARHGAP24, ARHGAP6, ARHGEF10, ARHGEF19, ARHGEF25, ARHGEF26, ARHGEF37, ARHGEF9, ARID5A, ARL6, ARL6IP5, ARMC2, ARMCX2, ARMH4, ARPP21, ARRDC4, ART1, ART3, ART5, ARX, ASB11, ASB15, ASB2, ASB4, ASB5, ASIC4, ASNS, ASPA, ATAD3A, ATAD3B, ATAD3C, ATOSA, ATP1A1, ATP1A2, ATP1B4, ATP2A1, ATP2B3, ATP2B4, ATP6V0D2, ATP8A1, AVPR2, B3GALNT1, B3GALT4, B4GALT1, BAIAP2L1, BAIAP2L2, BANK1, BARD1, BATF, BAZ2B, BBS7, BCAR1, BCAS1, BCAS4, BCAT1, BCAT2, BCL9, BDKRB1, BDKRB2, BEST3, BFAR, BHLHE41, BHMT2, BIN1, BMP4, BMPR1B, BNIP5, BPIFC, BRCA1, BRME1, BSN, BTBD1, BTNL9, BUB1B, C10orf71, C16orf96, C19orf44, C19orf47, C1QTNF2, C1QTNF3, C1QTNF6, C1QTNF9, C1QTNF9B, C1orf159, C1orf21, C1orf56, C3orf52, C6orf132, C9orf152, CA12, CA3, CA4, CABLES1, CABYR, CACHD1, CACNA1S, CACNA2D1, CACNB1, CACNB2, CACNG1, CACNG6, CADM2, CADM3, CAMK2A, CAMKV, CAND2, CAP2, CAPN3, CAPN6, CARD10, CASP10, CASP4, CASP5, CASQ1, CASQ2, CASZ1, CAVIN4, CBARP, CBFA2T2, CBLC, CBR3, CBX7, CCDC110, CCDC120, CCDC13, CCDC136, CCDC141, CCDC152, CCDC157, CCDC160, CCDC170, CCDC180, CCDC190, CCDC71L, CCDC85A, CCDC89, CCDC92, CCDC9B, CCL27, CCL8, CCNE2, CCNJ, CCR1, CD1E, CD200R1, CD200R1L, CD248, CD2AP, CD34, CD36, CD99L2, CDADC1, CDC42EP1, CDC42EP2, CDC42EP4, CDCP1, CDH13, CDH15, CDHR1, CDKN2D, CDNF, CEACAM16, CEBPA, CELSR3, CEP15, CEP152, CEP170B, CEP55, CEP68, CEP85L, CEP97, CERS2, CERS4, CFAP100, CFAP20, CFL2, CGB1, CGB2, CGB5, CGB7, CGB8, CHADL, CHI3L1, CHI3L2, CHODL, CHRM1, CHRNA1, CHRNA10, CHRNB1, CHRND, CHST1, CHST10, CIART, CILP, CIMIP2B, CIRBP, CKAP2L, CKAP4, CKMT2, CLCA2, CLCN1, CLCN6, CLDN11, CLDN4, CLIC5, CLIP4, CMKLR2, CMYA5, CNIH3, CNKSR1, CNTFR, COBL, COL12A1, COL13A1, COL1A2, COL28A1, COMP, COQ10A, COQ8A, CORO2B, COX6A2, COX7A1, CPA1, CPA4, CPA5, CPLANE2, CPNE9, CRHR2, CRIM1, CRIP3, CROCC, CRYAB, CSNK1A1, CSRP3, CST6, CSTPP1, CT55, CTF1, CTSK, CUEDC1, CUL7, CXADR, CYGB, CYP1A1, CYP2B6, CYP7A1, CYTH4, DAPK1, DBNDD1, DBP, DCDC2, DCPS, DCT, DCX, DDB2, DDIT4L, DDO, DDX56, DEFB1, DENND2C, DENND2D, DENND3, DEPDC4, DES, DESI1, DGKD, DHRS7C, DIO1, DIO3, DIP2C, DIPK1B, DIPK2A, DIPK2B, DIRAS3, DKK3, DLG2, DMP1, DNAAF6, DNAH2, DNAH8, DNAH9, DNAJA1, DNAJA4, DNAJB1, DNAJC25, DNM1, DOCK5, DOK5, DOP1A, DPF3, DPYSL3, DRP2, DSCC1, DSG2, DTNA, DTWD2, DUOXA2, DUSP19, DUSP2, DUSP26, DUSP29, DUSP3, DUSP4, DUSP5, DYNC2I1, DYRK1B, DYRK3, DYSF, DYTN, DZIP1L, E2F1, EBF3, EDA, EDARADD, EEIG1, EFCAB11, EFCC1, EFHD1, EFHD2, EFR3B, EFS, EHD4, EID1, EIF4G3, ELAPOR2, ELF3, ENAH, ENDOD1, ENHO, ENO3, ENTREP1, EPCAM, EPDR1, EPHA2, EPHA7, EPHB2, EPM2A, EPO, ERCC6L, ESR1, ESRRG, EVI5, EXD1, EXD3, EZR, F2RL2, FA2H, FABP3, FABP5, FADS3, FAIM2, FAM131B, FAM13A, FAM13C, FAM161B, FAM171B, FAM180A, FAM228B, FAM43B, FAM81A, FBLN2, FBP2, FBXL4, FBXO30, FBXO32, FBXO40, FDFT1, FERMT1, FGA, FGD6, FGF1, FGF11, FGF12, FGF14, FGF21, FGF23, FGF9, FHL1, FHL3, FHOD1, FHOD3, FILIP1, FITM1, FKBP1B, FKBP3, FLNC, FLYWCH2, FMO5, FNDC4, FNDC5, FOLH1, FOXA3, FOXO1, FOXO4, FRAS1, FREM2, FRMD1, FRS3, FSCN2, FYB2, FZD10, FZD7, FZD9, G0S2, GAL3ST1, GALNT12, GALNT15, GALNT16, GALNT18, GALNT2, GANC, GAREM1, GAS2, GAS6, GASK1A, GCK, GCNT4, GEN1, GFRA2, GHDC, GK5, GLCCI1, GLDN, GLT8D2, GMFB, GPC1, GPD2, GPR15, GPR153, GPR156, GPR39, GPR68, GPRASP3, GPX2, GRAMD2B, GRB7, GRHL3, GUCA2A, GUCY2C, GULP1, GYG1, H1-3, H3-3B, HACD1, HAL, HAS2, HBEGF, HCAR2, HCAR3, HHATL, HHEX, HIF3A, HIGD1A, HIRA, HJURP, HK2, HKDC1, HLF, HMCN1, HMGA1, HNF4A, HOMER2, HOMER3, HOOK2, HOXA4, HOXD8, HOXD9, HR, HRC, HS6ST2, HSBP1L1, HSPA12B, HSPA2, HSPA4L, HSPB1, HSPB3, HSPH1, HTRA3, HVCN1, ICA1, IDO1, IFRD1, IFT122, IGDCC4, IGFN1, IGSF23, IL13RA2, IL17RD, IL1R1, IL21R, IL34, IL4R, INHBA, INPP4B, INPP5A, INSIG1, INSYN1, IQCB1, IQCJ-SCHIP1, IRX3, ISG20, ITGA2, ITGA6, ITGAM, ITGB3, ITGB6, ITGBL1, ITIH4, ITPR1, ITPR3, JAK1, JAM2, JMJD6, JPH1, JPH2, KALRN, KANK4, KAT2B, KAZALD1, KBTBD12, KBTBD8, KCNA5, KCNA7, KCNB1, KCNC1, KCNC4, KCNH2, KCNH4, KCNIP1, KCNIP3, KCNJ11, KCNJ3, KCNK5, KCNMA1, KCNN3, KCNQ5, KCTD14, KCTD5, KHDC1, KHDC1L, KIAA0408, KIAA0513, KIAA1549L, KIAA1958, KIF24, KIF2C, KIF3C, KLB, KLF5, KLF9, KLHL23, KLHL29, KLHL30, KLHL31, KLHL40, KLHL8, KRT18, KRT8, KRT84, KSR1, LAGE3, LAMC2, LAMP3, LARGE2, LARP1B, LARP6, LCN12, LCN2, LDB3, LEAP2, LEF1, LENG9, LGALS1, LGI2, LGI3, LGI4, LHB, LIMA1, LIPE, LIPG, LITAF, LMCD1, LMO7, LMOD2, LMOD3, LPCAT3, LPIN1, LRIG3, LRP3, LRP8, LRRC2, LRRC20, LRRC38, LRRC39, LRRC3B, LRRC59, LRRC66, LRRK2, LTF, LUM, LYSMD2, LYVE1, MAB21L3, MACIR, MACROD1, MAFB, MAGED4, MAGED4B, MAMSTR, MAP1A, MAP2, MAP2K6, MAP3K7CL, MAP3K9, MAPRE3, MAPT, MAT2A, MBD5, MBOAT2, MCL1, MCMBP, MCU, MCUB, MDGA1, MEAK7, MEDAG, MEF2C, MEGF10, MEOX2, MET, METTL24, METTL4, MFAP2, MFAP3L, MFAP5, MFSD6, MGAT3, MGAT4A, MICAL2, MICALL2, MICU3, MID1IP1, MINDY4, MISP, MKNK1, MLIP, MLKL, MLLT11, MLLT3, MMAB, MMD, MME, MMP1, MMP10, MMP15, MMP3, MN1, MNS1, MPL, MPZ, MRC2, MSANTD3-TMEFF1, MSI1, MSRB3, MTMR7, MTR, MUSK, MXD1, MXRA5, MYBL2, MYBPC1, MYBPC2, MYBPH, MYCN, MYF5, MYF6, MYH1, MYH10, MYH13, MYH2, MYH3, MYH6, MYH7, MYL1, MYL10, MYL11, MYL2, MYL3, MYLK2, MYMK, MYO18B, MYO1E, MYO7A, MYO9A, MYOC, MYOD1, MYOG, MYOM1, MYOM2, MYOT, MYOZ1, MYOZ2, MYPN, MYPOP, NAGS, NAP1L3, NCALD, NCAM1, NCKIPSD, NEB, NEIL1, NES, NETO2, NEURL1, NEURL2, NEXN, NFIB, NHS, NHSL2, NHSL3, NIPAL1, NKAIN1, NKIRAS1, NKX3-1, NLGN2, NLRP1, NMRK2, NNMT, NNT, NOD1, NOL3, NOS1, NOS2, NOTCH2, NOTCH3, NOTO, NOVA2, NOX4, NPC1L1, NPHP1, NPTX2, NQO1, NR1D1, NR1D2, NR4A2, NR4A3, NR6A1, NRCAM, NREP, NRG2, NRIP1, NT5C1A, NT5M, NTF3, NTF4, NTN5, NUAK1, NUDT14, NUGGC, NWD2, OAF, OAZ3, OBSCN, OBSL1, ODAD1, OLFM1, OLFM3, OLFML1, OLFML2A, OLFML2B, OLR1, OMD, ONECUT2, OPHN1, ORMDL3, OSM, OSMR, OSR2, OTUB2, OXCT1, OXSM, P2RX5, P2RX6, P2RY1, P4HA3, PACC1, PACSIN3, PADI2, PAK1, PALM2AKAP2, PANK1, PANX1, PAPPA2, PAQR4, PAQR9, PARD6B, PARM1, PARP10, PBX1, PCDH1, PCDH17, PCDHB11, PCDHB12, PCDHB15, PCDHGA6, PCSK4, PDE10A, PDE4B, PDE4C, PDE4D, PDE7B, PDK2, PDK4, PDLIM3, PDPN, PDSS1, PDZD2, PDZD4, PDZRN3, PEBP4, PER1, PER2, PFKFB1, PFKFB2, PFKM, PFN2, PGA3, PGA4, PGA5, PGAM2, PGM2L1, PGM5, PGP, PHETA1, PHF7, PHKA1, PHKG1, PHLDA1, PHLDA2, PHOSPHO1, PHTF1, PHTF2, PI16, PIK3R1, PIM1, PISD, PITPNC1, PITX2, PITX3, PKIA, PKM, PKNOX2, PKP2, PLA2G2D, PLAAT1, PLAT, PLAUR, PLCB4, PLCD4, PLCL2, PLEK2, PLEKHA1, PLEKHB1, PLEKHD1, PLEKHG6, PLIN1, PLIN2, PLK3, PLN, PLPP4, PLPP7, PLRG1, PMEPA1, PMM1, POLR2H, POPDC1, POPDC2, POPDC3, POT1, POU2AF3, PPARD, PPAT, PPFIA4, PPL, PPM1J, PPP1R12B, PPP1R14C, PPP1R1A, PPP1R1B, PPP1R36, PPP1R3A, PPP1R3F, PPP1R3G, PRDM10, PRDM2, PRDM8, PRKAG2, PRKAG3, PRKAR1B, PRKCQ, PRKD1, PRKG1, PROB1, PROM1, PRRX1, PRSS22, PRSS35, PRSS53, PRSS56, PRUNE2, PRXL2B, PSTPIP2, PTER, PTGER3, PTGFRN, PTGR1, PTH1R, PTPN14, PTPRN, PTX3, PVR, PWWP3B, PXYLP1, PYGM, PYGO1, QTMAN, R3HDML, RAB27B, RAB30, RAB34, RAB40A, RAB40AL, RAB40B, RAD9B, RADIL, RAMP1, RAPGEFL1, RAPSN, RARB, RASA3, RASA4, RASA4B, RASGRF2, RASL10A, RASSF5, RAVER2, RBFOX1, RBM20, RBM24, RBM38, RBM47, RCAN2, REEP1, REEP4, RET, RETN, RETREG1, RFTN2, RGMA, RGMB, RGS3, RGS4, RGS5, RGS8, RHBDL3, RHOF, RHOQ, RHPN2, RILPL1, RIMKLA, RIPK1, RIPK2, RIPK4, RIPPLY1, RLN1, RLN2, RMI2, RMND1, RND1, RNF122, RNF157, RNF217, RNF32, RNF39, RPS6KA2, RRAGD, RRBP1, RRH, RTKN2, RUNDC3B, RUNX1, RUSC2, RYR1, S100A9, S1PR3, S1PR5, SAMD14, SAMD4A, SAT2, SBK1, SBNO2, SBSN, SCARA5, SCML1, SCN2A, SCN2B, SCN3B, SCN4A, SCN4B, SCUBE1, SDC4, SDCBP2, SDK1, SEL1L3, SELENOI, SEMA3A, SEMA3D, SEMA4F, SEMA6C, SEMA6D, SERPINB8, SESN1, SESN2, SETD7, SFN, SFRP2, SFXN2, SGCA, SGCB, SGCD, SGCG, SGMS1, SGMS2, SH2D6, SH3BGR, SH3BP2, SH3GL1, SH3PXD2B, SHISA2, SHOX2, SHROOM1, SHROOM4, SIK1, SIPA1L2, SIRT4, SIX1, SIX2, SIX4, SLC12A2, SLC13A5, SLC16A10, SLC16A14, SLC16A9, SLC19A1, SLC19A3, SLC1A1, SLC1A2, SLC20A2, SLC22A16, SLC22A23, SLC22A5, SLC24A1, SLC25A14, SLC25A22, SLC25A25, SLC25A34, SLC25A4, SLC25A48, SLC27A4, SLC2A1, SLC2A4, SLC30A1, SLC35F1, SLC35G3, SLC35G5, SLC35G6, SLC37A1, SLC37A2, SLC38A1, SLC39A14, SLC41A1, SLC44A4, SLC44A5, SLC47A2, SLC5A3, SLC66A2, SLC6A8, SLC8A3, SLC9A2, SLCO3A1, SLCO5A1, SLF1, SLFN11, SLFN13, SLPI, SMAD9, SMAGP, SMARCD3, SMIM11, SMIM5, SMTNL2, SMYD1, SNCAIP, SNTA1, SOCS2, SOWAHB, SOX11, SPACA1, SPACDR, SPATA31D1, SPATA31H1, SPATA4, SPEG, SPICE1, SPINK5, SPINT1, SPP1, SPTB, SRL, SRM, SRPK3, SRXN1, SSPN, SSTR2, STAC3, STAMBPL1, STARD13, STARD9, STAT3, STAU2, STC1, STC2, STEAP4, STIMATE, STIMATE-MUSTN1, STK39, STRIP2, STX1B, STX3, SUCNR1, SUCO, SULT1C3, SUSD1, SUSD4, SYN1, SYNC, SYNGAP1, SYNGR1, SYNGR3, SYNJ2, SYNM, SYNPO2, SYNPO2L, SYP, SYPL2, SYT5, SYT9, SYTL2, TACC2, TAGLN2, TANC2, TAS1R1, TAS1R3, TAT, TBC1D1, TBC1D10A, TBC1D16, TBC1D19, TBCK, TBX15, TBX18, TCAIM, TCAP, TCEAL1, TCF15, TECRL, TECTB, TENM4, TENT5A, TENT5B, TEP1, TEX9, TGFB2, TGM1, TGM6, THBS4, THNSL1, THPO, THRB, THY1, TIAM2, TJP2, TLE3, TLN2, TLR2, TM4SF1, TM4SF4, TMC7, TMEFF1, TMEM107, TMEM117, TMEM125, TMEM139, TMEM171, TMEM177, TMEM182, TMEM187, TMEM25, TMEM266, TMEM38A, TMEM44, TMEM45B, TMEM51, TMEM52, TMEM8B, TMOD4, TMPRSS2, TNFRSF10A, TNFRSF10B, TNFRSF10C, TNFRSF10D, TNFRSF11B, TNFRSF12A, TNFRSF4, TNFRSF9, TNFSF14, TNFSF18, TNNC1, TNNC2, TNNI1, TNNI3, TNNT1, TOGARAM2, TOR3A, TP53I3, TP53INP1, TP53INP2, TPM1, TPM2, TPPP3, TRAK1, TRDN, TRIB3, TRIM15, TRIM25, TRIM35, TRIM45, TRIM55, TRIM63, TRIM72, TRIM9, TRMT9B, TRNP1, TRPM3, TRPM4, TRUB1, TSC22D1, TSC22D3, TSHZ2, TSLP, TSPAN14, TSPAN18, TTBK2, TTC12, TTC7A, TTC7B, TTC9, TTLL7, TTPAL, TUBA1C, TUBA3C, TUBA3D, TUSC3, TXLNB, UBE2D4, UBE2QL1, UCN3, UCP3, UGDH, UGT1A10, UGT1A7, UGT1A8, UGT1A9, ULK1, ULK3, UNC119B, UNC45B, UNC5B, USP13, USP2, USP28, VAMP2, VASN, VEGFD, VGLL2, VIPR1, VLDLR, VMO1, VPREB3, VPS37B, VSNL1, VWA1, VWF, VXN, WDR76, WDR86, WIPF3, WNK2, WNT1, XIRP1, XK, XYLT1, YBX3, YIPF7, YOD1, YWHAH, ZBTB21, ZBTB47, ZC3H12C, ZC3H6, ZDHHC2, ZFAND2A, ZFAND5, ZFC3H1, ZFHX4, ZFP37, ZFP69, ZFPM2, ZFYVE28, ZIC1, ZMAT1, ZNF106, ZNF184, ZNF385D, ZNF423, ZNF438, ZNF462, ZNF503, ZNF521, ZNF532, ZNF575, ZNF583, ZNF621, ZNF641, ZNF784, ZNF827, ZNF875, ZSWIM9

Column: pone.0100088.s003.xlsx-FR8vBaseline-hgnc_symbol
Genes (1444): AACS, ABCA4, ABCA9, ABCB11, ABCB9, ABCC2, ABCC3, ABCC4, ABCG1, ABHD17C, ABHD5, ABHD6, ABL2, ABLIM2, ABRA, ABTB2, ACACA, ACACB, ACAT1, ACAT2, ACE, ACHE, ACKR1, ACSF2, ACSL1, ACSL4, ACSS1, ACSS2, ACTA1, ACTC1, ACTN2, ACTRT3, ACVR1C, ADAM33, ADAMTS1, ADAMTS5, ADAMTS8, ADAMTSL2, ADCY2, ADCYAP1, ADGRV1, ADH4, ADHFE1, ADIRF, ADORA1, ADRA1D, ADRA2C, AFAP1, AGL, AGMO, AGPAT2, AGXT, AHCYL2, AHNAK, AHR, AK1, AKAP5, AKAP6, AKNAD1, ALDH1A1, ALDH1A3, ALDOC, ALG8, ALK, ALOX15, ALPK2, ALS2CL, AMER1, AMIGO2, AMIGO3, AMOTL1, AMPD1, AMPD3, ANGPTL2, ANGPTL3, ANGPTL4, ANGPTL7, ANK1, ANK2, ANKH, ANKRD1, ANKRD2, ANKRD23, ANKRD33, ANKRD33B, ANKRD34B, ANO1, ANO5, ANOS1, ANXA8, ANXA8L1, APBB2, APOD, APOF, AQP4, ARHGAP10, ARHGAP23, ARHGAP6, ARHGEF37, ARHGEF9, ARID3A, ARID5A, ARID5B, ARL6IP5, ARMC2, ARMC3, ARMC6, ARMC9, ARMH4, ARPP21, ARRDC2, ART1, ART3, ART5, ARX, ASB11, ASB15, ASB2, ASB4, ASB5, ASIC4, ASNSD1, ASPN, ATF3, ATF4, ATOSA, ATP10A, ATP1A2, ATP1B4, ATP2A1, ATP2B1, ATP2B3, ATP2B4, ATP6V0D2, B3GNT4, B4GALT1, BAAT, BAG3, BAIAP2L2, BBS9, BCAR1, BCAS1, BCAS4, BCAT1, BCAT2, BCL10, BCL2L11, BCL3, BEND6, BEST3, BFSP1, BHLHA15, BHLHE22, BHLHE40, BHLHE41, BIN1, BIRC3, BMP7, BMPR1B, BNIP5, BRCA1, BSN, BTBD1, BTNL9, BUB1B, BZW2, C10orf71, C11orf65, C19orf12, C19orf47, C1QL4, C1QTNF3, C1QTNF6, C1QTNF9, C1QTNF9B, C1orf21, C2orf72, C6orf132, CA11, CA12, CA3, CA4, CACNA1S, CACNA2D1, CACNB1, CACNG1, CACNG4, CACNG6, CADM2, CADM3, CALCRL, CALR, CAMK2A, CAMK2N1, CAND2, CAP2, CAPN3, CAPN6, CARD10, CASQ1, CASQ2, CASZ1, CAT, CAV1, CAVIN4, CBFA2T3, CBLC, CCDC110, CCDC116, CCDC136, CCDC141, CCDC152, CCDC160, CCDC170, CCDC180, CCDC183, CCDC190, CCDC3, CCDC85A, CCK, CCL22, CCL27, CCN6, CCNE1, CCNE2, CD1E, CD248, CD34, CD36, CD83, CD99L2, CDC14A, CDC42EP1, CDC42EP2, CDH13, CDH15, CDH23, CDHR1, CDK2AP2, CDK5R1, CDKN2D, CDNF, CEACAM16, CEBPA, CELA2A, CELA2B, CEP15, CEP85L, CERS1, CERS4, CFAP20, CFAP210, CFAP43, CFAP57, CFL2, CGB1, CGB2, CGB5, CGB7, CGB8, CGREF1, CH25H, CHI3L1, CHI3L2, CHODL, CHRD, CHRM1, CHRNA1, CHRNA10, CHRNB1, CHRND, CHST1, CHST10, CHST11, CHST13, CIART, CILP, CIMIP2B, CIRBP, CITED4, CKAP2L, CKAP4, CKMT2, CLCA1, CLCA2, CLCN1, CLCN2, CLCN6, CLDN11, CLDN4, CLIC5, CLIP4, CLMP, CMKLR2, CMYA5, CNKSR1, COBL, COL1A2, COL6A5, COL9A2, COMP, COQ10A, COQ8A, COX6A2, COX7A1, CPA1, CPA4, CPN2, CPNE9, CPXM1, CRABP2, CRACR2B, CREB3L3, CREB5, CREBRF, CRELD2, CRHR2, CRIM1, CRIP3, CRP, CRY2, CRYAB, CRYBG3, CSPG4, CSRNP1, CSRP3, CST6, CSTPP1, CT55, CTF1, CTSK, CUEDC1, CUL7, CUX2, CX3CL1, CXCR6, CYB5D1, CYGB, CYP1A1, CYP1A2, CYP2B6, CYP4F3, CYP4V2, CYP51A1, CYSLTR1, CYTH4, DAPK2, DBP, DCDC2, DCN, DDIT4L, DDO, DEFB1, DENND2C, DENND2D, DERL3, DES, DGKD, DGKH, DHRS11, DHRS3, DHRS4, DHRS4L2, DHRS7C, DIO3, DIP2C, DIPK2A, DIPK2B, DISP3, DKK1, DMP1, DNAAF6, DNAH10, DNAH11, DNAH2, DNAJA4, DNAJB1, DNAJB11, DNAJC25, DNAJC3, DNM1, DOCK5, DOK4, DOK5, DOK7, DOLPP1, DPYS, DPYSL3, DRP2, DTNA, DUOX1, DUSP1, DUSP10, DUSP2, DUSP26, DUSP29, DUSP3, DUSP4, DYRK1B, DYRK3, DYSF, DYTN, DZIP1L, E2F1, E2F8, EBF1, EBF3, ECE2, ECM2, EDARADD, EDEM1, EFHD1, EFHD2, EFR3B, EGLN3, EGR2, EID2, ELAPOR2, ELOVL6, EML2, ENAH, ENHO, ENO3, ENO4, ENTPD5, ENTPD7, ENTPD8, ENTREP1, EPDR1, EPHB2, EPM2A, EPO, EPS8L1, ERCC6L, ERN1, ESR1, EVA1C, EXTL1, F2RL2, FABP3, FABP5, FADS1, FADS2, FADS3, FAIM2, FAM107A, FAM131B, FAM13A, FAM174B, FAM180A, FAM184A, FAM20A, FAM43B, FAM81A, FASN, FAXDC2, FBLIM1, FBLN2, FBN2, FBXO16, FBXO24, FBXO30, FBXO32, FBXO40, FDFT1, FERMT1, FEV, FGA, FGB, FGD1, FGF12, FGF13, FGF14, FGF23, FGF9, FGFR3, FGGY, FHIP1A, FHL1, FHL3, FHL5, FHOD1, FHOD3, FILIP1, FITM1, FKBP1B, FKBP3, FLNC, FLYWCH2, FMO5, FN3K, FNDC5, FOLH1, FOS, FOSL1, FOSL2, FOXA1, FOXO1, FOXO3, FPGS, FRAS1, FRMD1, FRY, FSCN2, FSD2, FXYD1, FZD10, FZD7, FZD9, G0S2, GABPB2, GADD45B, GADD45G, GAL3ST1, GALE, GALNT12, GALNT15, GALNT16, GALNT18, GALNT2, GALNTL5, GANC, GAS2L1, GAS6, GATA4, GATM, GCK, GCM1, GFPT2, GFRA2, GGT5, GIPC2, GK5, GLDN, GLI3, GLT8D2, GLUL, GMPPB, GNG7, GNPTAB, GPC1, GPCPD1, GPD2, GPER1, GPR15, GPR156, GPR39, GPR68, GPT, GPT2, GPX2, GRB10, GRB7, GRIK4, GRK3, GSS, GSTT1, GTF2IRD1, GULP1, GYG1, GYS2, H2AC18, H2AC19, HACD1, HAL, HAO1, HARBI1, HAS1, HBEGF, HCAR2, HCAR3, HEPH, HFM1, HHATL, HID1, HIGD1A, HIVEP2, HJURP, HK2, HKDC1, HLX, HMCN1, HMGCR, HMGCS1, HNF1A, HOMER2, HOMER3, HOXD8, HOXD9, HR, HRC, HS6ST2, HSBP1L1, HSD11B1L, HSD17B6, HSP90AA1, HSP90B1, HSPA12B, HSPA4L, HSPA5, HSPB1, HSPB3, HSPB8, HSPD1, HTATIP2, HYOU1, IDI1, IFI27, IFNW1, IFRD1, IFT140, IGDCC4, IGF2BP2, IGFBP1, IGFBP6, IGFN1, IGSF23, IL13RA2, IL17RD, IL33R, INHBA, INHBE, INKA2, INPP4B, INPP5F, INSIG1, INSYN1, INSYN2A, IQCJ-SCHIP1, IQGAP3, IRAG1, IRX3, ISG20, ITGA2, ITGB6, ITGBL1, ITIH4, ITM2A, ITPKA, IVNS1ABP, IZUMO4, JAG2, JAM2, JPH1, JPH2, KANK4, KBTBD12, KBTBD8, KCNA5, KCNA7, KCNB1, KCNC1, KCNC4, KCNH2, KCNH4, KCNIP1, KCNIP3, KCNIP4, KCNJ11, KCNJ3, KCNK7, KCNMA1, KCNN2, KCNN3, KCNQ5, KHDC1, KHDC1L, KIAA0408, KIAA0513, KIAA1614, KIF1B, KIF24, KIF2C, KIF3C, KLF10, KLF4, KLF5, KLF6, KLF9, KLHL21, KLHL24, KLHL29, KLHL30, KLHL31, KLHL40, KLKB1, KMO, KRT18, KRT8, KRT84, KSR1, LAGE3, LAMC2, LARGE2, LARP6, LBP, LCN2, LDB3, LDHD, LEAP2, LGALS1, LGI2, LGI4, LHB, LIPE, LIPN, LITAF, LMCD1, LMO7, LMOD2, LMOD3, LONP2, LPAR1, LPCAT3, LPIN1, LPIN3, LPO, LRCH2, LRIG3, LRP3, LRP8, LRRC2, LRRC20, LRRC38, LRRC39, LRRC59, LRRD1, LRRN3, LTBP2, LUM, LYVE1, MACROD1, MAFB, MAFF, MAMSTR, MANF, MAP1A, MAP1B, MAP2, MAP2K6, MAP3K7CL, MAPK14, MAPRE3, MARCKS, MAST3, MBOAT2, MCTP1, MEDAG, MEF2C, MEF2D, MEGF10, MEOX2, MESP1, MEST, METTL24, METTL27, MFAP2, MGST3, MICAL2, MICAL3, MICU3, MID1IP1, MIDEAS, MINDY4, MISP, MLEC, MLF1, MLIP, MLLT11, MLLT3, MLXIP, MMD, MME, MMP11, MMP15, MN1, MNS1, MOCOS, MPDZ, MPL, MPZ, MPZL2, MRC2, MROH6, MSH2, MSI2, MSMO1, MSRB3, MTBP, MTCL1, MTMR7, MUC13, MUSK, MVK, MXRA5, MYBPC1, MYBPC2, MYBPH, MYD88, MYEF2, MYF5, MYF6, MYH1, MYH10, MYH13, MYH2, MYH3, MYH6, MYH7, MYH7B, MYL1, MYL10, MYL11, MYL2, MYL3, MYLK2, MYO18B, MYO5A, MYO9A, MYOC, MYOD1, MYOG, MYOM1, MYOM2, MYOT, MYOZ1, MYOZ2, MYPN, NAMPT, NANS, NCAM1, NCCRP1, NDC80, NEB, NES, NETO2, NEURL1, NEURL2, NEXN, NFATC4, NFE2L1, NFKBIE, NHS, NHSL1, NHSL2, NKAIN1, NME5, NMNAT2, NMRK2, NNMT, NNT, NOCT, NOD1, NOL3, NOS1, NOS2, NOTO, NOX4, NPAS2, NPHP1, NPSR1, NPTX2, NQO1, NR1D1, NR1D2, NR2F6, NR4A2, NR4A3, NRCAM, NREP, NRG4, NRIP3, NRM, NT5C1A, NT5C3A, NT5M, NTF4, NUCB2, NUDT14, NUDT4, NUGGC, NUP62CL, OAF, OBSCN, ODAD1, OGDHL, OGN, OLFM1, OMD, ONECUT2, OPHN1, ORMDL1, OSBPL10, OSBPL6, OSMR, OSR2, OXCT1, P2RX5, P2RX6, P2RY1, P4HA2, P4HA3, P4HTM, PADI2, PAK1, PALM2AKAP2, PANX2, PAQR4, PARD6B, PARP16, PASK, PBK, PBLD, PCDH1, PCDH17, PCDH19, PCDHB15, PCDHGA6, PCSK5, PCSK9, PDE4B, PDE4C, PDE4D, PDE9A, PDGFA, PDIA3, PDIA4, PDK2, PDK4, PDLIM2, PDLIM3, PDPN, PDPR, PDZK1IP1, PDZRN3, PDZRN4, PEA15, PEBP4, PELI2, PER1, PER2, PEX11A, PFKFB1, PFKM, PGA3, PGA4, PGA5, PGAM2, PGAP6, PGM3, PGP, PHKA1, PHKG1, PHLDA1, PHOSPHO1, PHTF2, PI15, PI16, PIK3IP1, PINK1, PITX2, PITX3, PKDREJ, PKIA, PKLR, PKM, PKNOX2, PLAAT1, PLAGL1, PLAU, PLCB4, PLCD4, PLEK2, PLEKHB1, PLEKHG6, PLIN2, PLN, PLP1, PLPP2, PLPP7, PLRG1, PLXDC1, PLXNA2, PMAIP1, PMEPA1, PMM2, PNOC, PNPLA2, PNPLA8, POLH, POLR2H, POP1, POPDC1, POPDC2, POPDC3, PPARG, PPFIA4, PPIF, PPL, PPM1J, PPP1R12B, PPP1R14C, PPP1R15A, PPP1R3A, PPP1R3F, PPP1R3G, PPP1R9A, PPP3CC, PRCP, PRDM8, PRELID2, PRIMPOL, PRKAG2, PRKAG3, PRKCG, PRKCQ, PRKG1, PRKN, PROB1, PROM1, PRPH, PRRX1, PRRX2, PRSS56, PRUNE2, PRXL2B, PSD, PSMD5, PTGER3, PTGFRN, PTGR1, PTPN14, PTPRD, PTTG1, PTTG2, PTX3, PVR, PWWP3B, PXYLP1, PYGM, PYROXD2, RAB20, RAB27B, RAB30, RAB34, RAB3B, RAB3IP, RABL3, RADIL, RALGPS1, RAMP1, RAPH1, RAPSN, RARB, RASA3, RASA4, RASA4B, RASGEF1A, RASGRF2, RASL11B, RAVER2, RBFOX1, RBM20, RBM24, RBM38, RBM47, RCAN2, RDH11, REEP1, REL, RET, RETREG1, RFTN2, RGCC, RGMA, RGMB, RGN, RGS1, RGS10, RGS3, RGS4, RGS5, RGS8, RHBDL3, RHEBL1, RHOBTB1, RHOF, RHOQ, RHPN2, RILPL1, RNF122, RNF157, RNF19B, RNF39, ROBO4, ROS1, RPE, RPS6KA2, RRAGD, RRBP1, RRH, RRM2, RSPO2, RTKN2, RTL5, RTN4R, RUNX1, RUSC2, RYR1, S1PR3, S1PR5, SACK1D, SACK1E, SACK1F, SAMD14, SAMD4A, SARDH, SATB2, SBK1, SBSN, SC5D, SCARA5, SCD, SCMH1, SCML1, SCN2A, SCN3B, SCN4A, SCN4B, SCUBE1, SCUBE2, SDF2L1, SDK1, SDK2, SEC14L3, SEC61A1, SEL1L3, SELE, SELENBP1, SELP, SEMA3A, SEMA3G, SEMA4F, SEMA6C, SERPINA6, SESN1, SESN2, SETBP1, SFN, SFRP2, SGCA, SGCB, SGCD, SGCG, SH3BGR, SH3BP2, SH3RF2, SH3TC2, SHISA2, SHOX2, SHROOM1, SIDT1, SIK1, SIRT1, SIX1, SIX2, SIX4, SLC10A1, SLC12A2, SLC13A3, SLC15A2, SLC16A11, SLC16A13, SLC16A14, SLC16A4, SLC16A9, SLC17A4, SLC19A1, SLC19A2, SLC1A1, SLC22A16, SLC25A22, SLC25A25, SLC25A36, SLC25A4, SLC25A48, SLC27A3, SLC27A4, SLC28A3, SLC2A4, SLC2A8, SLC35B1, SLC35F1, SLC35F2, SLC35G2, SLC37A2, SLC38A1, SLC39A13, SLC39A14, SLC41A1, SLC45A2, SLC47A2, SLC5A6, SLC6A20, SLC6A6, SLC7A1, SLC7A9, SLC8A3, SLC9A2, SLC9A5, SLCO3A1, SLCO5A1, SLFN11, SLFN13, SMAD9, SMARCD3, SMIM5, SMOX, SMTNL2, SMYD1, SNCAIP, SNTA1, SOCS2, SORCS1, SOX11, SOX7, SOX9, SPAG9, SPATA31D1, SPDYA, SPEF2, SPEG, SPI1, SPINK5, SPRED3, SPRY2, SPTB, SQLE, SRL, SRM, SRPK3, SRPRB, SSPN, ST3GAL3, ST7, STAC2, STAC3, STAMBPL1, STARD9, STAT5A, STAU2, STC2, STEAP4, STIMATE, STIMATE-MUSTN1, STRIP2, SULF2, SULT1C4, SUOX, SUSD4, SYCP2, SYN1, SYNC, SYNE3, SYNGR1, SYNGR3, SYNM, SYNPO2, SYNPO2L, SYPL2, SYT5, SYT9, SYVN1, TACC2, TAT, TBC1D2, TBC1D4, TBX15, TBX18, TBX3, TCAP, TCEAL1, TCF15, TCIRG1, TCTN2, TDRD12, TEAD1, TECRL, TENM4, TENT5B, TES, TFF2, TGFB2, THBS4, THNSL2, THPO, THSD4, THY1, TIAM2, TJP3, TLN2, TLR2, TMC7, TMED6, TMEM107, TMEM117, TMEM125, TMEM145, TMEM151A, TMEM151B, TMEM171, TMEM174, TMEM182, TMEM266, TMEM38A, TMEM44, TMEM45B, TMEM51, TMEM52, TMEM59L, TMEM65, TMEM86B, TMEM8B, TMEM9, TMOD1, TMOD4, TNC, TNFAIP3, TNFAIP6, TNFSF14, TNK1, TNNC1, TNNC2, TNNI1, TNNI3, TNNT1, TNNT2, TNXB, TOB1, TOGARAM2, TP53I3, TP53INP1, TP53INP2, TP73, TPM1, TPM2, TPPP3, TRDN, TREML2, TRIB3, TRIM15, TRIM25, TRIM55, TRIM63, TRIM72, TRNP1, TRPM2, TRPM3, TRPM8, TSC22D1, TSC22D3, TSHZ2, TSPAN1, TSPO2, TTBK1, TTBK2, TTC12, TTC7B, TTC9, TTR, TUBA1C, TUBB1, TUBB6, TUSC3, TWIST2, TXLNB, TXNIP, TYSND1, UBAP2, UBE2QL1, UCN3, UCP3, UGDH, ULK1, UNC119B, UNC45B, UPP2, UROC1, USP13, USP2, USP28, VAMP2, VASN, VCAN, VCL, VEGFD, VGLL2, VMO1, VPS37B, VWA1, VWF, WDCP, WDR86, WIPF3, WIPI1, WNK2, WNT1, WNT9A, XDH, XIRP1, XK, XPNPEP2, XRCC2, XYLT1, YBX3, YDJC, YIPF7, YPEL1, ZACN, ZBTB21, ZBTB32, ZBTB47, ZBTB7B, ZDHHC2, ZEB1, ZFAND5, ZFHX4, ZFP37, ZFP64, ZFYVE28, ZHX2, ZIC1, ZKSCAN4, ZNF106, ZNF423, ZNF438, ZNF484, ZNF496, ZNF503, ZNF532, ZNF618, ZNF827, ZSWIM1, ZWINT
